Gene lists read by software from the paper's tables and supplementary files (Rummagene). Names were converted to human gene symbols, whatever the organism studied; row order is not kept.

Genes (5): COLEC12, MRM1, MRM2, MRM3, SCARF2
Column: ijms-22-05931.nxml--System; ijms-22-05931.nxml--Systems
Caption: Average values of all the properties of α-helix for both proteins are shown in **Table 5**  Average values of the properties of an α-helix for all the studied systemsNSR1NSR2NSR3MRM1MRM2MRM3

Paper: PMC8199364
